Gene lists read by software from the paper's tables and supplementary files (Rummagene). Names were converted to human gene symbols, whatever the organism studied; row order is not kept.

Genes (79): ARID5B BACH1 BACH2 BPTF CCDC6 CDC5L CEBPA CEBPB DDIT3 EGR2 EN1 FOXA2 FOXC1 FOXD1 FOXD3 FOXF2 FOXI1 FOXJ2 FOXL1 FOXO1 FOXO3 FOXO4 FOXQ1 GATA1 GATA3 GATA6 GFI1 HLF HMX1 HNF1A HOXA3 HSF1 HSF2 IKZF1 IRF1 IRF2 IRF7 JUN LHX3 MAX MECOM MEF2A MEIS1 MSX1 MYB NF1 NFE2 NFE2L1 NFIL3 NKX3-1 NR6A1 PAX2 PAX3 PAX4 PAX6 PBX1 PLXNA2 POU3F2 POU6F1 PPARA PPARG RFX1 RUNX1 SOAT1 SOX5 SOX9 SREBF1 SRF SRY STAT1 STAT3 STAT5A STAT5B TBP TF TLX2 VSX2 YY1 ZEB1
Column: mmc1.docx-1-Type_II

Genes (83): ARID5B ATF6 BACH1 BACH2 BPTF CCDC6 CDC5L CEBPA CEBPB CREB1 DDIT3 EN1 FOXA2 FOXC1 FOXD1 FOXD3 FOXF2 FOXI1 FOXJ2 FOXL1 FOXO1 FOXO3 FOXO4 FOXQ1 GATA1 GATA3 GATA6 GFI1 HLF HMX1 HNF1A HOXA3 HSF1 HSF2 IKZF1 IRF1 IRF2 IRF7 JUN KLF12 LHX3 MECOM MEF2A MEIS1 MSX1 MYB MZF1 NF1 NFE2 NFE2L1 NFIL3 NKX3-1 NR6A1 PAX2 PAX3 PAX4 PAX6 PBX1 PLXNA2 POU3F2 POU6F1 PPARG RFX1 RUNX1 SOAT1 SOX5 SOX9 SREBF1 SRF SRY STAT1 STAT3 STAT5A STAT5B TBP TCF3 TF TLX2 TP53 VSX2 XBP1 YY1 ZEB1
Column: mmc1.docx-1-Type_III

Genes (7): EGR1 EGR3 EGR4 HINFP NRF1 SP3 TF
Column: mmc1.docx-2-Type_I

Genes (9): E2F4 E2F6 EGR1 EGR2 EGR3 TF TFDP1 ZBTB33 ZNF263
Column: mmc1.docx-2-Type_II

Genes (79): ASCL1 BHLHE40 BHLHE41 CENPB CREB3 CREB3L1 CTCF CTCFL E2F1 E2F4 E2F6 EGR1 EGR2 EGR3 EGR4 ELF1 ELF4 ELK1 ELK3 ELK4 ERF ETS1 ETV1 ETV4 ETV5 ETV6 FEV FLI1 GCM1 GCM2 GLI2 GLIS1 GLIS2 GLIS3 HES5 HES7 HEY1 HEY2 HIF1A HINFP INSM1 KLF13 KLF14 KLF16 KLF5 KLF9 MTF1 MXI1 MYC MYCN NFKB1 NFKB2 NHLH1 NR2C2 NRF1 PAX1 PAX5 PAX9 PLAG1 RREB1 SP1 SP2 SP3 SP4 SP8 TF TFAP2A TFAP2C TFDP1 THAP1 ZBTB33 ZBTB7A ZBTB7B ZBTB7C ZIC1 ZIC3 ZIC4 ZNF263 ZNF740
Column: mmc1.docx-2-Type_III

Genes (7): ATF3 CREB1 E2F1 HES1 HIC1 SPZ1 ZBTB14
Column: mmc1.docx-3-Type_II

Genes (13): ATF3 CREB1 E2F1 EGR1 FOXN1 HIC1 HIF1A MAZ MZF1 NRF1 PATZ1 TF ZBTB14
Column: mmc1.docx-3-Type_III

Paper: PMC7303559
